Paper: PMC9816171
Source: Rummagene, which extracts columns of genes from supplementary tables. Genes are given as human symbols even where the study used another organism, and not in the table's order.

Column: 41392_2022_1221_MOESM1_ESM.docx-0-Gene_name
Caption: from 1 µM to 20 µM for SAHA and 30–200 nM for LBH589 (Fig. **1a**)  Supplementary Materials-R2-clean
Genes (21): ACTN3, CAMKV, CCNE2, DSCC1, E2F7, ESPL1, FBXO5, HAPLN3, HROB, KCNE4, LRRN1, MMP1, MUC12, MYOD1, NEDD9, PLXNA2, RAET1G, RBM11, SEMA6A, WDR76, ZFP2

Column: 41392_2022_1221_MOESM1_ESM.docx-2-Gene_name
Caption: from 1 µM to 20 µM for SAHA and 30–200 nM for LBH589 (Fig. **1a**)  Supplementary Materials-R2-clean
Genes (7): HCK, MSN, NEDD9, NPHP1, S100A9, SORBS1, SORBS2
